Paper: PMC12044779 (part 2 of 2)
Gene lists read by software from the paper's tables and supplementary files (Rummagene). Names were converted to human gene symbols, whatever the organism studied; row order is not kept.

Column: 40104_2025_1181_MOESM5_ESM.xlsx-15LNa-Loss-gene_id
Genes (2176): AACS AADAT AARS2 ABCA3 ABCA4 ABCB7 ABCB9 ABCC1 ABHD10 ABHD16A ABHD8 ABITRAM ABLIM2 ABO ABRAXAS1 ABRAXAS2 ABTB2 ACAA2 ACAD9 ACADL ACADM ACADVL ACOT11 ACP2 ACSL6 ACSM3 ACSS2 ACTL6A ACTN3 ACTR1B ACTR2 ACTR3B ACYP1 ADAM20 ADAMTS10 ADAMTS14 ADCK2 ADCY6 ADGRA2 ADGRA3 ADGRE3 ADGRF4 ADK ADM ADM2 ADNP2 ADORA2B AEN AFAP1 AFAP1L2 AGMAT AGR2 AHDC1 AHI1 AHNAK AIMP1 AK3 AK6 AKAP13 AKAP17A AKIRIN1 ALDH18A1 ALDH1A1 ALDH4A1 ALG14 ALG2 ALG5 AMBRA1 AMIGO1 AMOTL1 ANAPC1 ANAPC13 ANAPC16 ANK3 ANKLE1 ANKRA2 ANKRD1 ANKRD11 ANKRD13B ANKRD29 ANKRD52 ANKS1A ANKZF1 ANXA1 ANXA3 ANXA5 AOAH AOC3 AP1G2 AP4S1 AP5B1 APBA1 APC2 APOBEC1 APOBEC2 APOM AQP1 AQR ARAP1 ARC ARF4 ARFGAP1 ARHGAP20 ARHGAP26 ARHGAP39 ARHGAP45 ARHGAP9 ARHGEF17 ARHGEF37 ARHGEF39 ARHGEF40 ARHGEF5 ARID1A ARL14EP ARL2BP ARL3 ARL4C ARL6IP1 ARL6IP5 ARL8B ARMC7 ARPC2 ARPC3 ARSG ARSI ASAP1 ASB8 ASCC1 ASCL4 ASF1B ASL ASNS ASNSD1 ASXL1 ATAD2 ATF6 ATG12 ATG13 ATG16L1 ATG3 ATG4D ATIC ATP10B ATP13A1 ATP13A2 ATP2A1 ATP2B2 ATP5MG ATP6AP2 ATP6V0E1 ATP6V1E2 ATP6V1H ATP8B2 ATP9B ATXN1 ATXN10 AURKA AUTS2 AVIL AXL AZI2 B2M B3GNT3 B3GNT8 B4GALT5 BAHCC1 BAHD1 BATF3 BBS1 BBS2 BCAP29 BCAR3 BCAS2 BCAS4 BCCIP BCKDHA BCL11A BCL11B BCL2L1 BCL2L13 BCL9 BCL9L BCLAF3 BCO2 BDH2 BDKRB1 BEST2 BLCAP BLNK BLOC1S2 BLTP2 BLVRA BLVRB BMS1 BNIPL BOLA3 BORA BPGM BPNT1 BPNT2 BRAP BRIX1 BRPF3 BSCL2 BSPRY BTBD10 BTC BTF3 BTF3L4 BTG2 BTG3 BZW2 C2CD5 C5AR1 CA2 CAAP1 CABIN1 CACNA2D2 CACNB4 CACTIN CALM2 CAMKK1 CAMKK2 CAMLG CANT1 CAPN1 CAPN10 CAPN15 CAPRIN2 CARMIL2 CARS2 CASD1 CASP4 CASP6 CASTOR1 CASTOR2 CAVIN1 CBLL1 CBR4 CBX4 CC2D1A CC2D1B CC2D2B CCDC112 CCDC127 CCDC136 CCDC138 CCDC14 CCDC142 CCDC150 CCDC190 CCDC25 CCDC28A CCDC28B CCDC32 CCDC38 CCDC43 CCDC59 CCDC62 CCDC73 CCDC85C CCDC90B CCDC97 CCN2 CCNB1IP1 CCNB2 CCNH CCNJ CCNT1 CCR7 CCT6B CCT8 CCZ1 CD19 CD37 CD3G CD58 CD70 CDC123 CDC26 CDC42 CDC42BPB CDC42EP2 CDC42EP3 CDC50A CDC50B CDC5L CDC73 CDK2 CDK2AP1 CDK4 CDK8 CDKN1A CDKN2AIP CDR2L CDV3 CDYL2 CEBPZ CELA3B CELSR2 CELSR3 CEMIP2 CENPT CEP104 CEP128 CEP83 CEPT1 CFAP20 CFAP36 CFAP54 CFAP69 CFLAR CHAC2 CHAD CHAMP1 CHCHD6 CHCHD7 CHD3 CHD6 CHD7 CHEK1 CHIC2 CHMP1A CHMP4C CHMP5 CHN1 CHPF2 CHST3 CIAO2A CIAO3 CIB2 CIC CISD1 CKAP5 CKB CKS2 CLCN7 CLDN12 CLDN3 CLEC2B CLIC3 CLIP2 CLN8 CLTRN CMAS CMBL CMC1 CMC2 CMYA5 CNEP1R1 CNIH4 CNMD CNNM4 CNOT12 CNOT2 CNTNAP1 COA7 COBLL1 COG2 COIL COL13A1 COL18A1 COL1A1 COL1A2 COL3A1 COL4A5 COL5A1 COL8A1 COL8A2 COMMD6 COP1 COPS5 COPS7B COQ10A COQ10B COX16 COX5A COX7B CPLANE2 CPT2 CRACR2B CRAMP1 CRAT CREB3 CREB3L1 CREB3L2 CRELD2 CRY2 CRYBB3 CRYBG2 CRYZL1 CSDC2 CSDE1 CSF2 CSK CSNK2A1 CSNK2A2 CSRNP1 CSRP1 CSTF3 CTC1 CTCF CTH CTIF CTR9 CTU2 CUBN CUL1 CUL2 CUL3 CUL7 CUX1 CWC15 CWC22 CYB561 CYB5B CYB5R1 CYP20A1 CYP26B1 CYP2R1 CYSRT1 CYTH3 D2HGDH DAB2IP DALRD3 DAP3 DAPP1 DARS1 DAZAP2 DBNL DBR1 DCAF11 DCDC1 DCP1A DCTN6 DDAH2 DDHD1 DDX1 DDX10 DDX19A DDX39B DDX3X DEDD2 DEF8 DEGS1 DENND3 DENND4B DEPDC7 DGCR2 DGCR8 DGKQ DHCR7 DHH DHRS7B DHX16 DHX32 DIDO1 DIMT1 DIPK1A DIS3 DISP1 DKK1 DLG3 DLGAP3 DLL4 DLX1 DNAAF2 DNAAF5 DNAH12 DNAJA1 DNAJA2 DNAJB1 DNAJB2 DNAJC14 DNAJC2 DNAJC25 DNAJC28 DNAJC7 DND1 DNM1 DNTTIP2 DOCK11 DOCK3 DOCK6 DOCK7 DPM1 DPP9 DPY30 DR1 DRC10 DROSHA DSN1 DTD2 DTNB DTWD2 DTX2 DUOX1 DUS4L DUSP10 DUSP22 DUSP3 DUSP4 DVL1 DXO DYNC1H1 DYNC1LI1 DYNC2LI1 DYNLRB1 DYNLT4 E2F2 E2F6 E2F8 EBAG9 ECE1 ECHDC1 ECI1 EDC4 EDEM2 EDN1 EDNRA EED EEF1E1 EEF2KMT EEPD1 EFEMP2 EFNA1 EFNA3 EHBP1L1 EHD1 EHD2 EHMT1 EI24 EIF2A EIF2B2 EIF2B3 EIF2B5 EIF2S2 EIF2S3 EIF3A EIF3E EIF3H EIF3J EIF4E EIF4EBP3 ELAVL1 ELF1 ELOA ELOVL5 EMC2 EML2 EML3 EML4 ENGASE ENKD1 ENO2 ENO3 ENOSF1 ENPP5 ENTR1 ENTREP3 EOGT EP400 EPAS1 EPC2 EPCAM EPHB4 EPOR EPPK1 EPS8 ERBB2 ERBB3 ERI1 ERLEC1 ERLIN1 ERLIN2 ERN1 ESD ESF1 ESRP2 ESRRG ESYT3 ETFA ETFRF1 ETS2 EXD1 EXOC3 EXOSC8 EXOSC9 EXT2 EXTL1 EYA1 EYA4 F2RL2 FADS1 FAM131A FAM133A FAM171A1 FAM177A1 FAM193A FAM209A FAM20C FAM217B FAM219A FAM234A FAM25A FAM53B FAM53C FARP2 FARSA FASN FASTK FBF1 FBL FBLIM1 FBXL12 FBXL16 FBXL4 FBXL8 FBXO2 FBXO25 FBXO4 FBXO46 FBXO7 FCF1 FCGBP FCGR2B FCHSD1 FCMR FDPS FDXR FEZ2 FGF22 FGFBP1 FH FHAD1 FHDC1 FHIP1A FHIP1B FHOD3 FIBIN FKBP1A FKBP3 FKBP8 FKBPL FLNA FLNB FLYWCH2 FNDC10 FNDC11 FNTA FOSL2 FOXA1 FOXE1 FOXJ3 FOXK1 FOXN1 FOXRED1 FRAT1 FRMPD4 FRRS1 FSBP FSD1 FSTL1 FSTL3 FUCA1 FUOM FUT4 FZD2 FZD4 FZR1 GAB1 GAB2 GAB3 GABPB1 GALC GALNT16 GALNT2 GALNT5 GALNT8 GALR2 GAR1 GARIN1B GATC GBA2 GCC1 GCLC GCN1 GCSH GDF11 GDF9 GDI2 GDPD1 GEMIN2 GEMIN5 GFM2 GGNBP2 GHDC GIN1 GINS2 GINS3 GJA3 GK GLCCI1 GLYCTK GMPPA GNA11 GNB1L GNB3 GNG10 GNG11 GNG5 GNG7 GNS GOLGA3 GOLGA7 GOLIM4 GOLM1 GON7 GORASP2 GPALPP1 GPAT3 GPBP1L1 GPCPD1 GPD1L GPER1 GPHN GPR132 GPR137 GPR143 GPR155 GPR19 GPR65 GPR87 GPRC5B GPSM1 GPX8 GRHL1 GRHL2 GRIN1 GRIP1 GRK4 GRM7 GSTO1 GSTT4 GTF2B GTF2E1 GTF2F2 GTF2H1 GTF3A GTF3C1 GTF3C3 GTF3C6 GTPBP1 GTPBP10 GTSE1 GTSF1 GUCY2C GUCY2D GYG1 H2AC21 H2AZ1 H2AZ2 HACD4 HAP1 HASPIN HAUS2 HAUS8 HCK HCN2 HDAC10 HDAC2 HDAC3 HEATR6 HECTD3 HECTD4 HECW1 HEMK1 HERC1 HERC2 HERC6 HERPUD2 HES4 HEXD HHEX HIBADH HIC2 HIPK4 HIVEP3 HK2 HLF HMGCLL1 HMGN1 HMGXB4 HNRNPUL2 HOXB6 HOXC9 HP1BP3 HPN HPS3 HPS4 HS1BP3 HS6ST1 HSD3B1 HSP90AB1 HSPA12B HSPA1A HSPA1L HSPA4 HSPA9 HSPG2 HTT ICAM1 ICE1 IDH3B IER3IP1 IFFO2 IFIT5 IFNAR2 IFNGR1 IFT122 IFT140 IFT172 IFT27 IFT46 IFT56 IFT57 IFT70A IGF2 IGF2R IGHMBP2 IGLON5 IGSF3 IGSF8 IKBKG IL10RB IL17RA IL17RC IL18RAP IL1RAP IL31RA IL34 IL4I1 ILF2 IMPA1 IMPDH1 INAFM1 INAVA ING2 ING3 INHBB INPP4A INPP5B INPPL1 INSIG1 INTS1 INTS12 INTS9 IPO5 IQCB1 IQCE IQCN IQSEC2 IRF2BP2 IRF3 IRS1 ISCA1 ISG20 IST1 ITFG1 ITGA3 ITGA5 ITGB1 ITGB7 ITPR3 IVD JAM2 JCAD JKAMP JMJD1C JPH2 JRK KANK2 KANSL3 KANTR KAT7 KATNIP KAZALD1 KCNAB2 KCNK12 KCNK6 KCNN4 KCTD11 KCTD18 KCTD2 KCTD7 KDM2A KDM4A KDM5A KDM5C KDM6B KHNYN KIAA0513 KIAA0753 KIAA1328 KIAA1614 KIAA2012 KIF13B KIF17 KIF24 KIF2A KIF6 KIF7 KIRREL1 KIRREL3 KLC3 KLF10 KLF14 KLF17 KLF5 KLF9 KLHDC3 KLHDC4 KLHL25 KLHL7 KLK11 KMT2D KMT5A KPNB1 KRT17 KRT77 KRT78 KRT80 KSR1 L1CAM LAD1 LAMA5 LAMB1 LAMB2 LAMB3 LAPTM4A LAPTM4B LARP7 LATS2 LCN6 LCP1 LDHB LEO1 LGR5 LHX1 LIMA1 LIMD1 LIMK2 LIMS2 LIN7B LIPA LIPE LIPG LIPH LIPM LIPT1 LITAF LLGL1 LMBRD1 LMF1 LMO4 LMX1B LONRF2 LOXL2 LOXL3 LOXL4 LPAR5 LRAT LRFN3 LRP1 LRP10 LRP11 LRP12 LRRC41 LRRC45 LRRC49 LRRC71 LRRC72 LRRCC1 LRRFIP2 LSM14A LSM2 LSM3 LSMEM2 LSS LTA4H LTB4R LUM LUZP1 LXN LY6D LYN LYPD8 LYPLAL1 LYRM2 LZIC MAFB MAK16 MALSU1 MAMDC4 MAMSTR MAN1B1 MAN1C1 MANBA MANEA MANSC1 MAP1LC3A MAP1S MAP2K4 MAP2K7 MAP3K11 MAP3K14 MAP3K3 MAP3K6 MAPK13 MAPK15 MAPK1IP1L MAPK8IP3 MAPKAP1 MAPRE1 MAPRE2 MARK3 MARVELD2 MAST2 MAT2B MATCAP1 MATCAP2 MATN4 MBD1 MBD2 MBD4 MBTPS1 MC1R MCCC2 MCF2L MCFD2 MCM9 MCTS1 MCU MDK MECOM MECP2 MED12 MED17 MED21 MED22 MED23 MED28 MED31 MEF2C MEF2D MEFV MEGF6 MEGF8 MEIOSIN METTL15 METTL16 METTL21A METTL22 METTL25 METTL2A MEX3B MFF MFSD1 MFSD8 MGME1 MICAL3 MIDN MIEF2 MIGA2 MINK1 MIPEP MISP MISP3 MLF2 MLH3 MLXIPL MMAA MMAB MMP12 MMP25 MMP28 MMP7 MNAT1 MND1 MOCOS MOCS1 MOCS2 MOGS MORC2 MORC3 MORC4 MORF4L1 MORF4L2 MOV10 MPHOSPH10 MPHOSPH6 MPP2 MPPE1 MPRIP MPV17 MPZL1 MR1 MROH6 MRPL1 MRPL22 MRPL37 MRPL39 MRPL42 MRPL45 MRPL53 MRPS14 MRPS16 MRPS22 MRPS27 MRPS31 MRRF MS4A8 MSH5 MSH6 MSL3 MSRB3 MT-CO2 MT-ND1 MT-ND3 MTA3 MTCL1 MTCL3 MTFMT MTG1 MTHFD2 MTHFD2L MTMR2 MTMR3 MTOR MTPAP MTRF1 MTRR MTX2 MUC16 MUS81 MVB12A MVD MVK MX2 MXRA5 MXRA7 MYB MYH14 MYH15 MYH7B MYL12A MYO10 MYO1B MYO1G MYO9B MYPOP MYRIP NAA35 NAAA NAALADL1 NACC2 NAE1 NAF1 NAGA NAGK NAP1L3 NAP1L4 NARS1 NATD1 NAV1 NAV2 NAXD NBR1 NCAPH NCAPH2 NCBP3 NCK1 NCKAP5L NCOA7 NDRG1 NDUFA9 NDUFAB1 NDUFAF5 NECAB3 NECAP2 NECTIN1 NEIL1 NEIL3 NEK3 NEK8 NEURL4 NFATC2 NFE2L3 NFKB2 NFRKB NFU1 NHSL2 NHSL3 NIF3L1 NINL NIPAL2 NIPSNAP3A NLRC4 NLRC5 NLRP13 NLRP5 NME6 NME7 NMI NNAT NOA1 NOAZFP NOCT NOD2 NOL10 NOSIP NOX1 NPC1 NPRL2 NPTN NQO1 NR1H2 NR2C1 NR2C2 NR4A2 NREP NRF1 NRN1 NRP1 NSD2 NSG1 NSL1 NSMAF NT5C3A NT5DC3 NTAN1 NTAQ1 NUDCD3 NUDT1 NUDT13 NUDT15 NUDT16L1 NUDT18 NUDT22 NUMA1 NUMBL NUP214 NUP37 NUP88 NYAP2 OBI1 OGFOD1 OGN OLA1 OLFM1 OLFML2A OMG OMP ORAI3 ORC6 OSBP OSBPL1A OSBPL3 OSTC OTOP1 OTUD6B OTUD7B P2RX4 P4HA2 PA2G4 PAAF1 PACS2 PACSIN3 PAFAH2 PAIP1 PAIP2 PALLD PAMR1 PANK4 PAPOLA PARN PBDC1 PBX1 PBX4 PCBP2 PCCA PCDHA13 PCK2 PCMT1 PCNA PCOLCE2 PCYT2 PDCD10 PDCD4 PDCD5 PDE2A PDGFB PDHA1 PDHX PDIA3 PDLIM7 PDSS2 PDZD9 PECAM1 PELI2 PEX11A PEX12 PEX2 PEX3 PEX5 PEX6 PFKFB2 PFKM PGPEP1 PGRMC1 PHB1 PHETA1 PHEX PHKG2 PHLDA1 PHLDB1 PHOSPHO2 PHYH PI4KA PIGB PIGC PIGF PIGK PIGX PIH1D1 PIK3C2B PIM1 PIP5K1C PITHD1 PJA1 PJVK PKD1 PKHD1 PKN1 PKNOX1 PKP4 PLA1A PLA2G15 PLAAT3 PLBD2 PLCB3 PLCG1 PLCG2 PLCH1 PLEC PLEKHA3 PLEKHA6 PLEKHD1 PLEKHG1 PLEKHG3 PLEKHJ1 PLEKHO2 PLOD1 PLPBP PLPP1 PLPP2 PLSCR2 PLXNA1 PLXNB1 PMEL PMPCB PNISR PNKP PNP PNPT1 POFUT2 POLA1 POLB POLG POLL POLM POLR1E POLR2D POLR2G POLR3GL POMP POU2AF1 POU6F1 PPDPFL PPIC PPID PPIG PPIL4 PPIP5K1 PPL PPM1E PPM1M PPM1N PPME1 PPP1R12B PPP1R13B PPP1R18 PPP1R26 PPP1R3B PPP1R3F PPP2R5B PPP6R1 PPP6R2 PPWD1 PRADC1 PRAF2 PRCP PRDM1 PRDX3 PREX1 PRF1 PRICKLE2 PRKACA PRKAG1 PRKCA PRMT2 PRMT6 PRODH PRORP PRPF18 PRPF19 PRPF6 PRR36 PRR5L PRRC2B PRSS56 PRXL2B PSAT1 PSD3 PSKH1 PSMA2 PSMA3 PSMB1 PSMB10 PSMB8 PSMC4 PSMC6 PSME3 PSMG1 PSPH PSTPIP1 PTCD2 PTCH2 PTGER1 PTGER4 PTGFRN PTK2 PTK7 PTPDC1 PTPN21 PTPN23 PTPN3 PTPRE PTPRU PTRHD1 PTX3 PUDP PUM3 PUS7 PWP1 PWWP2B PWWP3B PXDC1 PXDN PXK PYCR1 PYGB PYROXD1 QSOX2 RAB11A RAB11FIP1 RAB11FIP4 RAB11FIP5 RAB12 RAB19 RAB22A RAB28 RAB2A RAB3A RAB3D RAB3IL1 RAC1 RACK1 RAD23B RAD54L2 RAD9B RADIL RAMAC RANBP10 RAP1B RAP1GAP2 RAP2B RAPSN RASGEF1A RASL10A RBBP4 RBBP5 RBBP6 RBBP8 RBL1 RBM11 RBM12 RBM25 RBM45 RBM48 RBM4B RBM7 RBMS2 RBPJL RCHY1 RDH11 RECK RECQL RECQL5 REEP6 RELCH RELL1 REPIN1 RERE RETSAT REXO4 RFC1 RFC3 RFLNA RFXANK RGL2 RGP1 RHBDD1 RHOA RHOBTB2 RIDA RIMS3 RIOK2 RIPK4 RMDN2 RMND5B RMP64 RNF115 RNF135 RNF138 RNF14 RNF215 RNF24 RNF43 RNPEP ROR2 RPAP1 RPE RPF1 RPL10 RPL22 RPL22L1 RPL34 RPL36A RPL39 RPL5 RPL7L1 RPP21 RPRD1B RPS13 RPS27A RPS3A RPS4X RPS4Y1 RPS6KA1 RPS6KA4 RPS6KL1 RPS9 RRAGB RRAS2 RRN3 RSL24D1 RSPH10B RSRC1 RTCA RTCB RTF1 RTL6 RTN4 RTN4RL1 RUSC2 RXRB RXYLT1 RYR1 SAAL1 SACK1B SACK1G SACK1H SAG SAMD11 SAMM50 SAMSN1 SANBR SAP30L SAPCD1 SAR1A SASH1 SAT2 SATB2 SBF1 SBK1 SCAF4 SCAF8 SCARB1 SCG2 SCG5 SCHIP1 SCIN SCML4 SCO1 SCRG1 SCRIB SCT SCUBE2 SCX SDHAF1 SDHC SDHD SDR39U1 SEC14L2 SEC16A SEC22B SEC24B SEL1L3 SELENOF SELENOW SEMA3G SEMA4D SEMA4F SEMA6B SEMA6C SEMA7A SEPHS1 SERINC2 SERPINB10 SERPIND1 SERTAD2 SERTAD4 SETD1B SETD9 SETMAR SEZ6 SF3A3 SF3B6 SFMBT1 SFPQ SGK1 SGPL1 SGSM3 SH2B2 SH3BP5L SH3GLB1 SH3PXD2A SH3RF1 SHC4 SHLD1 SHQ1 SIAH1 SIDT2 SIGIRR SIK2 SIMC1 SINHCAF SIPA1L3 SIRT1 SIRT5 SKI SKIC8 SKP1 SLAIN1 SLAMF8 SLC10A5 SLC12A4 SLC16A12 SLC16A6 SLC1A5 SLC22A23 SLC25A1 SLC25A13 SLC25A16 SLC25A29 SLC25A30 SLC25A36 SLC25A37 SLC25A46 SLC29A3 SLC2A2 SLC2A5 SLC2A6 SLC30A2 SLC30A9 SLC35A1 SLC35B1 SLC35B2 SLC35D4 SLC35E4 SLC35F6 SLC37A2 SLC38A10 SLC38A11 SLC38A12 SLC39A5 SLC39A7 SLC44A1 SLC48A1 SLC4A2 SLC4A8 SLC5A10 SLC5A2 SLC5A6 SLC71A1 SLC71A2 SLC7A5 SLC7A6OS SLC8A2 SLC8B1 SLC9D1 SLFNL1 SLU7 SMAD1 SMAD3 SMARCE1 SMC3 SMCR8 SMG8 SMIM19 SMN2 SMPD4 SMS SMURF1 SNAI2 SNAP47 SNAPC1 SNN SNPH SNRNP27 SNRPB2 SNRPD1 SNRPG SNTA1 SNX17 SNX18 SNX2 SNX22 SNX3 SNX30 SNX4 SNX5 SOCS1 SOCS3 SOD1 SOHLH1 SORCS2 SOWAHA SP6 SPACA4 SPAM1 SPART SPATA2L SPCS2 SPG7 SPHK2 SPHKAP SPIN1 SPINDOC SPIRE2 SPRYD3 SPSB1 SPSB2 SPSB3 SPTB SPTBN5 SPX SRBD1 SRC SRCIN1 SRD5A3 SREBF2 SRI SRPX2 SRRM3 SRRT SRSF7 SSB SSBP2 SSH1 ST13 ST3GAL1 ST3GAL2 ST6GALNAC3 ST7 ST8SIA5 STAC3 STAG3 STAMBPL1 STARD13 STARD9 STIM1 STIM2 STK10 STK32C STK39 STRADA STRBP STRIP2 STX10 STX16 STX5 STXBP1 SUB1 SUGT1 SUMO1 SUMO2 SUN1 SUOX SUPT16H SUPV3L1 SYMPK SYNJ2BP SYNPO2L SYT1 TACR2 TACSTD2 TAF1D TAF2 TAF9 TAOK2 TAOK3 TAP2 TARS1 TASP1 TATDN1 TBC1D10B TBC1D2 TBC1D24 TBC1D9B TBCCD1 TBL3 TBP TBPL1 TBX3 TCAIM TCAP TCERG1 TCF20 TCF3 TCIM TCP11L2 TCTN2 TDRD7 TECPR2 TENT5A TENT5B TERF1 TERF2 TET3 TEX10 TEX13B TEX30 TFB1M TFB2M TFE3 TFEB TFPT TGFBI TGFBRAP1 TGIF2 TGOLN2 THAP3 THAP6 THOC1 THOC6 THOC7 THSD4 THUMPD1 THUMPD3 TICAM1 TICRR TIMM10B TIPRL TJP2 TKFC TLCD3A TLE1 TLN1 TLR7 TM4SF1 TM7SF2 TMBIM1 TMBIM6 TMCC3 TMEM108 TMEM120B TMEM126B TMEM140 TMEM141 TMEM161B TMEM167B TMEM179 TMEM184C TMEM185B TMEM191C TMEM196 TMEM198 TMEM205 TMEM229B TMEM254 TMEM38A TMEM39A TMEM39B TMEM41A TMEM45A TMEM70 TMEM74 TMEM79 TMEM87A TMEM95 TMEM9B TMUB2 TNFAIP1 TNFAIP3 TNFRSF4 TNFSF13B TNFSF9 TNIP2 TNK2 TNRC18 TNRC6B TNS1 TNS3 TOB2 TOMM20 TOMM5 TONSL TOP1 TOP1MT TOX4 TP53I3 TP63 TPH1 TPMT TRAF1 TRAF3IP3 TRAFD1 TRAIP TRANK1 TRAPPC13 TRDMT1 TRIM11 TRIM13 TRIM27 TRIM3 TRIM47 TRIM5 TRIM62 TRIM65 TRIO TRIP6 TRIT1 TRMT10A TRMT10B TRMT11 TRMT5 TRMT61B TRPM6 TRRAP TRUB1 TSC1 TSG101 TSLIG3C TSPAN3 TSPAN7 TSPAN9 TSTD1 TTC21B TTC27 TTC38 TTC9C TTLL3 TTLL6 TTYH2 TUBE1 TUBGCP6 TWSG1 TXLNA TXLNG TXN TXNDC12 TXNL1 TXNRD1 TXNRD2 TYK2 TYRO3 U2SURP UBA3 UBAP2 UBE2A UBE2B UBE2D3 UBE2E3 UBE2N UBE2O UBE2Q2 UBE2U UBE2V2 UBE2Z UBE3D UBE4A UBLCP1 UBQLN1 UBQLN4 UBR4 UBXN4 UCHL3 UCHL5 UFD1 UMAD1 UNC119B UNC13D UNC80 UNC93A UNC93B1 UPF3A UROC1 UROD USB1 USF1 USH2A USP10 USP16 USP20 USP25 USP45 USP50 USP7 USP8 UST UTP11 UTP23 UTP6 UVRAG VAMP7 VAPA VAV2 VAV3 VBP1 VCPKMT VDAC3 VMAC VNN1 VPS16 VPS26C VPS37A VPS45 VPS4B VSIG10 VSNL1 VTA1 VTI1A VWA5B2 WAC WASF2 WASHC3 WASHC5 WDR25 WDR27 WDR33 WDR59 WDR5B WDR6 WDR89 WDSUB1 WDTC1 WIF1 WIPF1 WIPI2 WNK4 WNT11 WNT3A WNT7A WNT9A WTAP WWP2 XPO6 XRCC2 XRCC3 XRCC4 XRCC5 XRN2 XTBD1 XYLB YARS1 YIPF2 YKT6 YPEL2 YTHDC1 YWHAE ZAR1L ZBED4 ZBTB17 ZBTB24 ZBTB40 ZBTB42 ZBTB43 ZBTB47 ZBTB7B ZC2HC1C ZC3H14 ZC3H15 ZC3H7B ZC3HC1 ZCCHC10 ZCCHC3 ZCCHC4 ZCCHC7 ZCCHC9 ZDHHC4 ZDHHC6 ZDHHC9 ZFAND1 ZFAND4 ZFAND6 ZFHX2 ZFYVE19 ZFYVE27 ZGPAT ZHX3 ZIC5 ZMIZ1 ZMYND12 ZNF112 ZNF133 ZNF142 ZNF174 ZNF202 ZNF212 ZNF236 ZNF276 ZNF281 ZNF283 ZNF316 ZNF326 ZNF335 ZNF341 ZNF384 ZNF408 ZNF446 ZNF488 ZNF500 ZNF575 ZNF597 ZNF674 ZNF684 ZNF687 ZNF691 ZNF7 ZNF703 ZNF706 ZNF710 ZNF740 ZNF746 ZNF783 ZNF845 ZNHIT6 ZNRF3 ZPLD1 ZRANB3 ZSCAN25 ZSWIM3 ZSWIM4 ZUP1

Column: 40104_2025_1181_MOESM6_ESM.xlsx-30LNa-Unaffected-gene_id
Genes (915): ABCA7 ABCB6 ABCC3 ABCG1 ABHD17C ABHD4 ABHD8 ABITRAM ACADM ACAP3 ACLY ACP1 ACSF2 ACSS2 ACTR2 ACVR1B ADAMTS7 ADAMTSL4 ADAMTSL5 AFAP1 AFAP1L2 AGRN AHNAK2 AK2 ALG8 ALS2CL AMER1 ANAPC7 ANGEL1 ANGPT4 ANKH ANKLE1 ANKRD11 ANKS1A ANLN ANO8 ANP32B ANP32E ANXA1 ANXA11 APEH APLP2 ARAP1 ARAP3 ARHGAP11A ARHGAP18 ARHGAP19 ARHGAP24 ARHGEF10 ARHGEF16 ARHGEF18 ARHGEF19 ARHGEF40 ARL2BP ARL6IP1 ARMC1 ARRDC4 ARSG ASAP3 ASF1B ATG16L2 ATG2A ATIC ATP2C2 ATP5F1A ATP5PB ATP7B ATP9B ATPAF1 AURKA AXL AZIN1 AZIN2 BAG2 BAIAP2 BCCIP BCS1L BIRC5 BLM BMF BOLA3 BORA BRIX1 BSDC1 BTC BUB1 BUB1B C2 CABIN1 CACNA1H CACNA1S CACYBP CALCOCO1 CAMK2G CAPN1 CAPN14 CAPN5 CASKIN1 CASZ1 CBX3 CCDC120 CCDC136 CCDC150 CCDC183 CCDC34 CCDC47 CCDC88B CCDC9B CCNA2 CCNB1 CCNB2 CCNB3 CCNY CD99L2 CDC23 CDC25C CDC42BPG CDC6 CDCA2 CDCA5 CDCA8 CDH1 CDH23 CDK1 CDK2 CDK2AP1 CDK8 CDKN3 CELSR2 CEMIP CENPA CENPE CENPH CENPI CENPK CENPN CENPO CENPP CENPQ CENPT CENPU CENPW CEP44 CEP55 CEP57 CEP78 CFL2 CISD1 CKAP2 CKAP2L CKS2 CLCN2 CLEC2B CLSPN CLSTN1 CLSTN2 CLSTN3 CMC2 CMPK1 CMSS1 CNBP CNNM3 CNOT9 COA7 COL13A1 COL14A1 COL16A1 COL27A1 COL4A6 CPAP CPNE6 CPNE9 CRAMP1 CROCC CRYBG2 CTH CTNS CTSC CUL7 CUL9 CWF19L1 CYP11A1 CYP3A4 CYRIB DAP3 DARS2 DBF4 DCAF11 DCK DCUN1D5 DDIAS DDX18 DDX46 DEF8 DEK DENND6B DEPDC1 DEPDC1B DFFB DHX15 DHX34 DIAPH3 DIDO1 DIP2A DIS3 DLD DLEC1 DLG5 DLGAP5 DNA2 DNAH17 DNAJC7 DNMT3A DPH3 DPH5 DSN1 DTL DUOX2 DUSP3 DUSP4 DUSP8 DVL1 E2F6 E2F7 E2F8 ECHDC3 ECT2 EDN1 EEF1E1 EHMT2 EIF1AX EIF2B1 EIF2B3 EIF2S1 EIF3J EIF4A1 ELAPOR1 ELMO3 ELOC ELOVL5 EML3 ENPP4 ENY2 EPPK1 EPS8L1 ERBB3 ERCC6L ERI1 ERLIN1 ERLIN2 ESCO2 ESPN ESR2 ESYT1 ESYT3 EVPL EXD3 EXOSC8 EZH1 F2RL2 FAM114A2 FAM131B FAM241A FANCI FASTKD3 FBF1 FBH1 FBXL16 FBXO2 FBXO33 FBXO5 FBXO9 FCF1 FCHSD1 FCSK FER1L5 FHIP1A FHIP2B FKBP1A FLYWCH1 FRMPD1 FST FZD10 GAA GABBR1 GALNT16 GALNT6 GAREM1 GAS2L3 GATC GEMIN6 GEN1 GET1 GFM1 GGT7 GHITM GIGYF1 GINS2 GJC1 GLO1 GNAL GNL3 GOLGA3 GOLIM4 GPAT3 GPER1 GPHN GPN3 GPSM1 GPSM2 GPT2 GRAMD1A GRHL2 GRID1 GRIN1 GRK5 GSN GSR GTF2E1 GTF2E2 GTF3A GTPBP6 GTSE1 GYS1 H2AZ1 H2AZ2 H2BC3 H3-3B HADHB HASPIN HAT1 HAUS1 HCRTR1 HDAC4 HDAC6 HDDC2 HEATR3 HECTD3 HGSNAT HID1 HIGD1A HINT1 HJURP HMGN1 HMGN2 HMGN5 HMMR HNRNPA2B1 HNRNPA3 HNRNPC HNRNPK HNRNPR HOOK2 HP1BP3 HPRT1 HR HSP90B1 HSPA14 HSPA1A HSPA5 HSPA9 HSPD1 HYLS1 IDH3A IFNGR1 IFT122 IFT22 IFT56 IGFBP5 IGLON5 IGSF9 IKBKB IKBKG IL34 IL7R ILF2 INF2 IQCE JAG2 JAKMIP3 JCAD JMJD4 KANK1 KANK2 KCNAB2 KCNH3 KCNMB4 KCTD2 KDM4A KDM4B KHDRBS1 KHNYN KIAA0513 KIAA0753 KIF11 KIF15 KIF18A KIF20A KIF20B KIF21B KIF23 KIF2C KIF4A KIF7 KLC3 KLF10 KLF5 KLHL17 KLK11 KNDC1 KNSTRN KPNA2 KRABD3 KRT15 LAMB2 LARP7 LBR LDHA LHB LIG3 LIN54 LIN9 LMBR1L LMNB1 LOXL3 LPIN3 LRRC24 LRRC49 LRRC66 LRSAM1 LSM3 LSS LTBP2 LTBP3 LTBP4 LY6D LYPLAL1 LYRM2 MAK16 MAPRE2 MAPT MAST3 MASTL MAT2A MAU2 MCAM MCF2L MCM10 MCM6 MCM8 MCU MDH1 ME3 MEAK7 MEGF6 MEGF8 MELK METTL18 MGAT2 MGME1 MIB2 MICAL1 MICALL2 MIS18A MIS18BP1 MLLT6 MMP15 MND1 MNS1 MOCOS MOCS2 MPC1 MRC2 MREG MROH1 MRPL15 MRPL53 MRPS23 MRPS30 MRTFB MSH2 MST1R MT-ND3 MTBP MTFR2 MTMR3 MTRF1 MUC4 MYBL1 MYH7B MZT1 NADSYN1 NAV1 NBEAL2 NCAPG NCAPG2 NDC80 NDUFA9 NDUFAF4 NDUFAF6 NECTIN4 NEIL3 NEK2 NELL2 NES NEURL4 NFU1 NICN1 NIFK NIPSNAP2 NISCH NKPD1 NLGN3 NOCT NOD2 NOL10 NOP56 NOTCH3 NPM1 NPRL3 NRP2 NSL1 NT5DC1 NTN4 NUCB2 NUDT19 NUDT21 NUDT22 NUF2 NUP107 NUP133 NUP160 NUP35 NUP37 NUP54 NUSAP1 NXT2 OIP5 OLFM1 OPLAH ORC1 ORC5 ORC6 ORMDL3 OSBPL2 OSTF1 P2RX5 PABIR2 PACS2 PACSIN3 PAFAH2 PAIP1 PAK1IP1 PALB2 PAOX PARP12 PARPBP PBK PBXIP1 PCDH1 PCGF6 PCLAF PCNA PCOLCE2 PDHX PDIA3 PDSS1 PEAR1 PECAM1 PEX5 PEX6 PFKFB2 PFKFB3 PFKM PGGHG PGK1 PGS1 PHYH PIGC PIGT PIGW PIGZ PIK3IP1 PLA1A PLA2G4B PLAC8 PLCD1 PLCH2 PLD2 PLEKHA7 PLEKHD1 PLEKHG2 PLEKHG3 PLEKHG6 PLK4 PLP2 PLXNB3 PLXND1 PMCH PMVK PNISR PNPLA6 PNPLA7 POLB POLD3 POLE2 POLE3 POLH POLR1B POLR1F POLR2D PORCN PPA1 PPA2 PPFIA3 PPFIBP2 PPIL1 PPL PPP1CC PPP1R12B PPP1R13B PPP1R3B PPP6R2 PPT1 PRAP1 PRC1 PRDX4 PRELID1 PRELID3B PRKAG1 PRMT1 PROCA1 PROM2 PRORP PRPF38A PRPS1 PRPS2 PRR11 PSD3 PSMA1 PSMA2 PSMA5 PSMA7 PSMB2 PSMC6 PSMD14 PSMD7 PSMG1 PTGES3 PTGS2 PTK2B PTMA PTPDC1 PTPN23 PTPN6 PTPN9 PTPRF PTPRS PTRHD1 PUM3 PUS7 QTRT2 RAB27A RAB3D RACGAP1 RAD21 RAD51 RAD51AP1 RAD51C RAD54B RAD54L RAN RAPGEF3 RAPGEFL1 RARS1 RBBP7 RBBP9 RBL1 RBM34 RBPJL RENBP RETREG2 RETREG3 REXO5 RFC3 RFC4 RFC5 RGS11 RHNO1 RHPN1 RIDA RNASEH2B RNF115 RNF123 RNF224 RPA2 RPF1 RPL10A RPN2 RPP30 RRM1 RRM2 RSL1D1 RSRC1 RUMY1 RXYLT1 RYR1 SACK1D SACK1E SAMSN1 SAP30L SBF1 SBK1 SCHIP1 SCN5A SCNN1A SCT SEMA3B SEMA4C SEMA4G SETDB1 SFXN4 SGO1 SGSM1 SGSM2 SHANK1 SHCBP1 SIDT2 SIRT2 SKA1 SKA2 SKA3 SKP2 SLAMF8 SLC12A7 SLC17A7 SLC25A12 SLC25A23 SLC26A6 SLC34A3 SLC35F2 SLC37A1 SLC39A14 SLC41A3 SLC43A1 SLC43A3 SLC6A6 SLC6A9 SLC9A8 SLTM SMARCA5 SMARCC2 SMOX SMURF1 SNED1 SNPH SNRNP40 SNRPD1 SNX5 SOX12 SPACA4 SPC25 SPDL1 SPEG SPG7 SPINT1 SPOCK1 SPRED3 SPTB SQLE SRC SRCIN1 SREBF1 SRSF1 SRSF2 SRSF3 SS18 SSR1 ST3GAL2 STAC3 STAG3 STARD10 STARD9 STAT2 STC2 STIL STK32A STRAP STRIP1 STX3 SULT1A1 SYNGAP1 SYT1 SYT3 SZT2 TAF4B TAF5 TAOK3 TARDBP TBC1D2 TBCCD1 TBP TBPL1 TCEA1 TCERG1 TCHH TCN2 TCTN2 TDP2 TECPR1 TEFM TEP1 TERF2IP TFRC TGM2 THBS3 TIPRL TLE2 TMC6 TMCO4 TMEM126A TMEM132A TMEM175 TMEM209 TMEM254 TMEM268 TMEM38A TMEM39B TMEM63B TMEM86B TMEM94 TMPO TMPRSS4 TMX1 TOMM20 TOP2A TPM3 TPM4 TPP1 TPRKB TPX2 TRA2B TRAF3IP3 TRAFD1 TRIM3 TRIM8 TRIP13 TRMT11 TRMT61B TRPM4 TRPV3 TSC2 TSN TSPAN1 TSPAN9 TTC21A TTC39C TTC9 TTK TTLL12 TTYH3 TUBA1B TUBA1C TXNRD3 TYRO3 UBA7 UBQLN1 UBR7 UGDH UMAD1 UNC5B UPRT UQCRC2 USF1 USP19 USP20 USP26 UTP4 VAT1 VDAC1 VDAC3 VILL VRK1 VSIG10 VSIR VWA5A VWCE VWF WBP11 WDHD1 WDR25 WDR43 WDR6 WDR76 WDR77 WDR81 WNT4 XDH XTBD1 ZBP1 ZC3H14 ZCCHC9 ZCWPW1 ZFP2 ZKSCAN5 ZMYM3 ZNF215 ZNF280B ZNF512B ZNF740 ZNF783 ZNF829 ZNHIT6 ZSWIM8 ZWINT

Column: 40104_2025_1181_MOESM6_ESM.xlsx-30LNa-Phaseshift-gene_id
Genes (120): ABHD5 ACKR3 ACTL6A ACVR2B ADSS1 AGR2 ALDH3A2 ALDH9A1 AMPD3 ANAPC16 AOAH ASAP1 BPGM BTF3 BZW2 CABLES2 CALM2 CCDC14 CCT8 CD63 CDC123 CDC26 CDC50B CDH26 CEP128 CHMP1B CNOT2 COL4A5 COL5A3 CPSF7 CUL1 CXXC5 CYB5B CYP26B1 DCLRE1B DONSON DUSP22 EGR1 ETS2 FAM167A GALNT5 GINS3 GJB2 GMNN H2BC21 HAUS8 HIBADH HK2 HMGB3 IGFALS KMT5A KRR1 LAMB1 LDHB LDLRAD4 LEO1 LIPG LLPH MAGED2 MBD2 MCM4 MPHOSPH6 MRPL30 MSRB3 MTHFD2 NACA NAT1 NCAPH NLRP5 NR4A1 NR4A2 NSA2 NSG1 NUFIP1 NUP88 OAT PA2G4 PBDC1 PGPEP1 POLR1E PPID PRIM2 PRPF19 PRPF3 PRSS22 PTCD3 PTPRU RBBP4 RBBP8 RDH11 RFLNB RIPK4 RMI2 RPL5 RPL7L1 RPS4Y1 RUSC2 SCG5 SF3A3 SLC12A5 SMARCE1 SOX2 SRSF7 STMN1 TAF4 TEX30 TFCP2L1 TIMM10B TRAIP TRPM6 TSPAN7 TTC4 UBE2E1 UMPS UTP11 VBP1 WNT9A XRCC2 ZNF189 ZSCAN25

Column: 40104_2025_1181_MOESM6_ESM.xlsx-30LNa-Gain-gene_id
Genes (584): ABCG4 ABHD2 ACAD10 ACAT1 ADAMTSL1 ADCY3 ADCY7 ADGRL1 ADRB2 AFMID AGBL2 AJUBA ALDH2 ALDH7A1 AMZ2 ANGPTL8 ANK1 ANO2 AP3S2 AREG ARF6 ARHGEF4 ARMC9 ARMH4 ARPC4 ASH2L ATP11A ATP12A ATP6V0A1 ATP6V1D ATXN2 ATXN7L3B AURKB AXDND1 BAG5 BCAS3 BCHE BCL2L11 BCL2L2 BCL6 BCL7B BOC BRD8 BRMS1L BUD13 C1QBP CALM1 CAMK2A CAPNS2 CARMIL1 CBR3 CBX6 CC2D2A CCDC163 CCDC18 CCNF CCNK CD14 CD36 CDA CDC20 CDC45 CDH17 CDRT4 CENPX CEP112 CEP19 CEP63 CEP72 CFAP210 CFDP1 CGNL1 CHAC1 CHN2 CHRAC1 CHRNB1 CIAO1 CIMIP2B CISD3 CIT CKS1B CLNS1A CLP1 CNNM2 CNTRL COG4 COL17A1 COL7A1 COPS3 COPZ2 CORO1C COX7A2L COXFA4L2 CPZ CREB3L4 CRISP2 CRLF3 CRYBA1 CRYGS CTDSP2 CWC27 CXCR6 CYCS DCAF5 DCTN5 DDOST DDX24 DDX25 DDX42 DDX47 DENND11 DENND2B DENR DIAPH2 DIS3L2 DLG4 DNAAF10 DNAJA4 DNAJC8 DOK5 DRC11 DRC8 DRD3 DSTYK DUT DVL3 DYDC2 DYNLL2 EBPL EEF1AKMT3 EEF2K EFHC1 EGLN3 EID3 EIF3L EIF4A3 ELOVL1 EME1 EMP3 ENKUR ENOX1 EPB41L4B EPHX1 ERCC5 ESPL1 ETFDH EXO5 EXOC6B EXOG EXOSC10 EXOSC4 F2RL1 FAAH FAM162A FAM168A FAM186B FAM20A FAM216A FAM8A1 FAU FBXO34 FBXO48 FCER2 FERMT1 FGB FICD FIP1L1 FKBP15 FKBP9 FMNL1 FNBP1 FRMD5 FTCDNL1 FXN FYRD1 GAL3ST4 GALM GALNT12 GALNT18 GAPDHS GAS7 GASK1B GBX2 GDE1 GDPD5 GFPT2 GFRA3 GGCT GGH GINS4 GLRX5 GMEB1 GNL2 GNPDA1 GOSR2 GOT1 GPATCH1 GPNMB GPR68 GPRASP1 GREB1L GRXCR2 GTF2IRD1 GTPBP4 GYG2 H1-2 H1-3 H1-5 H2AC20 H2BC11 H2BC21 HABP4 HADH HAPLN4 HBEGF HINFP HIP1 HKDC1 HMGB2 HNRNPD HNRNPDL HNRNPH2 HNRNPL HOXA11 HOXC6 HPGDS HRH2 HS3ST1 HSF2BP HTR2A IBA57 ICA1L IL17D IL20 IL23A IL32 IMMT INHBE IRGQ ISLR2 ISYNA1 ITGB3 ITGB4 IVL IYD JAG1 JARID2 KAZN KCNC4 KCND3 KCNH1 KCNJ15 KCNT1 KCTD21 KDM5B KIAA0319L KIF14 KIF18B KIF1A KIFBP KLF6 KLHL12 KMT2C KSR2 LAMA3 LAMC2 LAP3 LARP4B LAS1L LCMT1 LEF1 LGALS9 LGI3 LHFPL4 LIN52 LKAAEAR1 LMAN2L LMO7 LNX2 LONRF3 LPAR2 LRP1B LRP4 LRR1 LRRC4 LSG1 LTV1 LURAP1L LY6G6F LYAR MAB21L3 MAD2L1 MAP2K6 MAPK12 MAVS MCC MDGA1 MDH2 MED30 MELTF MEOX1 MEST MFSD12 MGST1 MGST2 MIS12 MKRN1 MLF1 MMP13 MMP24 MMP3 MN1 MON1B MRPL33 MRPL46 MRPS33 MT-CO3 MTIF3 MTMR4 MTUS1 MUC1 MVP MYOZ1 MYZAP NAA20 NARF NASP NAXE NCAPD2 NCAPD3 NCKAP5 NDUFB1 NDUFV2 NEFH NELFCD NFATC1 NFS1 NFYC NKAPD1 NPM3 NR1H3 NRM NSMCE4A NSRP1 NTS NUP93 NYNRIN ODC1 OPHN1 OR7D2 OSTN OTULINL OXA1L PABIR1 PAPPA PAPSS1 PAPSS2 PARM1 PARP2 PCDHA3 PCNP PDCL3 PDE6A PDHB PDPR PECR PEF1 PET117 PGAP3 PHACTR4 PHF21A PHYKPL PI4K2A PIGO PIK3CD PILRA PIP5K1A PKD2L1 PLA2R1 PLAC8L1 PLEKHH1 PLK2 PM20D2 PMEPA1 PMP22 PNN POC5 POGK POGLUT2 POLG2 PPARA PPP1R14C PPP1R3C PRKCG PROSER2 PRPF4 PRR22 PSAP PSEN2 PSMB5 PSME3IP1 PSPC1 PSTK PTGDR2 PTGR1 PTPRA PTTG1 QRICH2 RAI2 RAPGEF5 RASAL1 RASGRF1 RBM22 RDM1 REM2 RFC2 RHOH RHPN2 RIPOR3 RPA3 RPAP3 RPL19 RPL23A RPL7 RPS3 RPS6KA2 RRP15 RYK S1PR2 SAE1 SARDH SDC4 SDR42E1 SEPHS2 SERP1 SERPINB8 SHISAL1 SHROOM4 SIAH2 SLBP SLC12A8 SLC25A14 SLC25A15 SLC25A43 SLC26A11 SLC27A4 SLC2A1 SLC38A7 SLC38A8 SLC49A4 SMAP1 SMARCAL1 SMARCD3 SMCO3 SMIM35 SMYD2 SMYD4 SNF8 SNRPE SNRPF SNX1 SNX29 SNX9 SORBS1 SOX13 SOX9 SP110 SPAG5 SPICE1 SPRED2 SRD5A1 SRRM1 ST14 ST6GALNAC6 STAC STBD1 STEAP2 STK36 STRA6 STXBP5L STYK1 SULF1 SVIL SYCE2 SYNE2 SYT12 TADA2A TAF12 TBC1D13 TBC1D16 TBC1D22A TBC1D8 TBC1D9 TCF7L2 TCIRG1 TCTN3 TEF TEX48 TGFB3 THAP10 THBD TINF2 TLL2 TLR2 TM9SF4 TMEM101 TMEM131L TMEM164 TMEM186 TMEM218 TMEM225B TMEM63A TMEM89 TMPRSS11D TMSB15B TNFRSF17 TNFSF18 TNN TNS2 TOMM22 TP53BP2 TPCN1 TPD52L1 TPH2 TPM1 TRERF1 TRIB1 TRIB3 TRIM16 TRIM17 TRIM58 TRIP4 TROAP TRPV2 TSC22D1 TSPAN17 TTC1 TTC22 TTLL1 TUBA1A TUBB TUBB2A TUBD1 TUBGCP3 TYMS TYSND1 UBC UBE2C UBE2V1 UBE3B UBFD1 UBP1 UIMC1 ULK2 UTP25 VIPAS39 VMA22 VPS52 VTCN1 WDR37 WDR70 WDR97 XBP1 XG XRCC6 YTHDF2 YWHAQ ZBTB2 ZBTB32 ZBTB4 ZBTB5 ZMAT2 ZNF226 ZNF280A ZNF331 ZNF333 ZNF394 ZNF470 ZNF48 ZNF606 ZNF623 ZNF8 ZNF827 ZSCAN16
